Paper: PMC7164960 (part 2 of 2)
Source: Rummagene, which extracts columns of genes from supplementary tables. Genes are given as human symbols even where the study used another organism, and not in the table's order.

Column: elife-51576-supp1.xlsx-Cluster_11-gene
Genes (276): AMD1, ANXA1, ARID5B, ARL6IP1, ATF4, ATP5PO, BAG3, BAZ1A, BCL7B, BRIX1, BTF3, BTG3, C11orf96, CACYBP, CALM1, CCDC47, CCDC59, CDC42EP4, CDKN1A, CFAP20, CHD1, CHIC2, CHMP1B, CKS2, COPS3, COPS8, CRYAB, CSRNP1, CYCS, DCAF13, DDX21, DDX3X, DDX3Y, DDX5, DNAJA1, DNAJB1, DNAJB4, DNAJB6, DNAJB9, DNAJC2, DNTTIP2, DYNLL1, EEF1D, EEF2, EIF1, EIF1B, EIF3E, EIF3H, EIF3J, EIF3L, EIF4A1, EIF4A3, EIF4G2, EIF5, EIF5B, ELL2, ELOC, EMP1, ENY2, ERRFI1, ETF1, FAU, FBL, FTH1, FUNDC2, GABARAPL1, GADD45B, GNL2, GNL3, GPX3, GRPEL1, GTF2B, H2AX, H2AZ1, H3-3B, HERPUD1, HEXIM1, HIF1A, HNRNPA0, HNRNPA1, HNRNPA2B1, HNRNPC, HNRNPDL, HNRNPF, HNRNPM, HNRNPU, HSD17B11, HSP90AA1, HSP90AB1, HSPA2, HSPA5, HSPA8, HSPA9, HSPB1, HSPD1, HSPE1, HSPH1, ID2, ID3, IDI1, ILF2, IRF1, KIAA0040, KLF4, KPNA2, LDHA, LMNA, LRRC59, LRRFIP1, MAFF, MAGOH, MAP1LC3B, MAPRE1, MATR3, MLF1, MORF4L2, MRPL32, MT-ND2, MT1A, MT1E, MT1M, MT1X, MT2A, MYADM, MYC, NAMPT, NDUFS5, NGDN, NME1, NNMT, NOP16, NOP53, NOP58, NPM1, NPTX2, NR4A1, NUCLEOLIN, NXT1, ODC1, OSER1, PABPC1, PAPOLA, PCF11, PFDN2, PNO1, PNPLA8, PNRC1, PPP1R15A, PPP2CA, PPP2R2A, PRP4K, PSMB7, PTMA, RAB1A, RAB5A, RAN, RBBP6, RBM39, RBM8A, RBMX, RHEB, RHOBTB3, RNPS1, RPF2, RPL10A, RPL11, RPL13A, RPL14, RPL15, RPL17, RPL18A, RPL21, RPL23A, RPL26, RPL27, RPL27A, RPL3, RPL31, RPL32, RPL34, RPL35, RPL35A, RPL36, RPL36A, RPL36AL, RPL37A, RPL38, RPL4, RPL6, RPL7, RPL8, RPL9, RPLP2, RPS14, RPS15, RPS15A, RPS16, RPS18, RPS19, RPS2, RPS20, RPS27, RPS27A, RPS3, RPS4Y1, RPS5, RPS6, RRP15, RSL1D1, RSRP1, SAP18, SARAF, SAT1, SBDS, SELENOK, SELENOS, SERBP1, SERTAD1, SF3B6, SFPQ, SKP1, SLC25A33, SLC25A5, SLC25A6, SLIRP, SNRPB, SNRPD2, SNRPF, SNRPG, SNU13, SOD2, SON, SPTSSA, SRSF1, SRSF2, SRSF3, SSB, STMN1, STRAP, SYNCRIP, TAF9, TAX1BP1, TCP1, TGFBI, TIMM17A, TMSB10, TNFRSF12A, TOB2, TOP1, TPPP3, TUBA1B, TUBA1C, TUBB2A, TUBB4B, TUBB6, TXLNG, TXN, U2AF1, UBB, UBC, UBE2A, UBE2D3, UBE2N, UQCRH, USP16, VAPA, WDR43, WSB1, WTAP, XBP1, YBX1, YPEL5, ZC3H15, ZFAND5, ZNF207, ZNF800

Column: elife-51576-supp1.xlsx-Cluster_12-gene
Genes (98): AEBP1, ANKRD10, ANKRD28, APOC1, B2M, BSG, C1QTNF3, CAV1, CAV2, CAVIN1, CCDC80, CCL2, CCND3, CCNG2, CCNI, CD44, CD82, CD99, CDH15, CDK6, CDKN1C, CFH, CHRNA1, CLDN5, COL18A1, COL1A1, COL1A2, COL3A1, COL4A1, COL4A2, COL5A2, COL6A1, COL6A2, CTHRC1, DKK3, EMP3, FABP5, GOLGA8A, GOLGA8B, GPC3, GXYLT2, HES1, HEY1, HLA-A, HSPA1A, HSPA1B, HSPG2, ID1, ID3, KLF10, KLF6, KLHL41, LMO7, LRRC17, MAP4K4, MARCKS, MDK, MME, MMP2, MXRA8, MYL6B, NSA2, OLFML2B, PCDH7, PCOLCE, PEG10, PLAGL1, PLIN3, PRSS23, PTMS, RAB13, RGS3, RPL28, RPS27L, RPS4Y1, S100A10, S100A13, S100A16, SERPINF1, SESN3, SH3BGRL3, SLC38A2, SOX4, SPARC, SPATS2L, SYTL2, TGFB1, THBS1, THY1, TIMP1, TMEFF2, TMSB10, TMSB4X, TNNT1, TP53I3, TWIST1, VMP1, ZNF106

Column: elife-51576-supp1.xlsx-Cluster_13-gene
Genes (548): A2M, A4GALT, ABTB1, ACADVL, ACTA2, ACTB, ACTG2, ACTN1, ACTN4, ACTR3, ADAMTS1, ADCY3, ADD1, ADI1, ADIRF, AEBP1, AKAP1, AKAP12, ALDH2, ANAPC16, ANGPT1, ANGPTL1, ANKRD12, ANKRD29, ANXA11, ANXA4, ANXA6, AOC3, APLP2, APOLD1, AQP1, ARHGAP10, ARHGAP29, ARHGDIB, ARHGEF10L, ARHGEF17, ARHGEF25, ARHGEF7, ARID5A, ARID5B, ARLN, ARPC1A, ARPC1B, ARPC2, ARPC5, ASAH1, ATF3, ATP1A2, ATP1B2, ATP1B3, ATP5MK, AXL, B3GNT2, BCAM, BGN, BMP5, BSG, BST2, C11orf96, C12orf75, C1QTNF1, C1QTNF2, C1orf54, CABIN1, CALD1, CALM1, CALM2, CALM3, CAMK1, CAMK2G, CAMTA1, CAP1, CAP2, CAPZB, CARHSP1, CASQ2, CAV1, CAV2, CAVIN1, CAVIN3, CBLN1, CBX6, CCDC107, CCDC3, CCL2, CCN1, CCN2, CCND1, CCNH, CCNI, CD151, CD59, CD81, CDH6, CDS2, CFL1, CHMP4B, CKB, CLIC1, CLIC4, CLMN, CLTB, CNN1, COBLL1, COL14A1, COL18A1, COL27A1, COL4A2, COL6A1, COL6A2, COPRS, COPZ2, CORO1B, COX14, COX17, COX4I2, COX5B, COX6A1, COX6C, COX7A2, COX7B, COX8A, COXFA4, COXFA4L2, CPE, CPED1, CPM, CRIM1, CRIP1, CRIP2, CRTC3, CSDC2, CSDE1, CSRP1, CSRP2, CTTN, CXCL12, CYB5R3, CYCS, CYSTM1, DACT3, DAPK3, DHRS7, DKK3, DLC1, DMD, DMPK, DMWD, DOCK8, DRAP1, DSTN, DTX3, DYNLRB1, DYNLT1, EBF1, EBF2, ECRG4, EDNRA, EFHD1, EGFLAM, EHBP1L1, EHD2, EID1, ELOB, ENAH, ENDOD1, EPAS1, EPHX1, EPS8, ESAM, ESYT2, ETS2, EVA1B, F10, FABP4, FABP5, FAM107B, FAM162B, FAM89B, FBXL3, FBXO32, FBXW5, FCHSD2, FDFT1, FERMT2, FGD4, FHL1, FHL2, FHL5, FILIP1, FILIP1L, FKBP8, FLNA, FMO2, FOXC1, FOXC2, FRY, FRZB, FXYD1, GADD45B, GADD45G, GAS6, GJA4, GNAI1, GNAI2, GNB4, GPRC5C, GRK5, GSN, GSTP1, GUCY1A1, GUCY1A2, GUCY1B1, GUK1, H2AJ, HACD1, HAGH, HCFC1R1, HES1, HES4, HIGD1A, HMGB1, HRC, HSD17B12, HSDL2, HSPB1, HSPB6, IER2, IER5L, IFITM3, IGFBP4, IGFBP5, IGFBP6, IGFBP7, ILK, INAFM1, INPP4B, INPP5A, IQGAP1, IRAG1, ISCU, ISG15, ISYNA1, ITGA7, ITGA8, ITGB1, ITGB1BP1, ITIH5, ITM2B, ITM2C, JADE1, JAG1, JAK1, KANK2, KCNA5, KCNAB1, KCNE4, KCNMA1, KCNMB1, KIAA0232, KIF1C, KLF11, KLF2, KLF6, KLHL23, KTN1, LAMB2, LBH, LDHA, LEPROT, LGALSL, LGI4, LHFPL6, LIMA1, LITAF, LMO4, LMOD1, LPP, LRP10, LRRC10B, MAGED2, MAP1B, MAP3K8, MAP7D3, MAPRE2, MARVELD1, MBNL1, MCAM, MEF2C, MEF2D, MEOX2, MFGE8, MGLL, MGP, MGST3, MICOS10, MICU3, MOB2, MPRIP, MRGPRF, MRPL32, MRPS6, MSRB3, MT-CO1, MT-ND4, MT-ND5, MTHFD2, MYCBP2, MYH11, MYH9, MYL6, MYL9, MYLIP, MYLK, MYO1B, MYO1C, MYOM1, NBEAL1, NBL1, NDUFA1, NDUFB10, NDUFB2, NDUFB7, NDUFB8, NES, NET1, NEXN, NIBAN1, NOTCH3, NPTN, NPY1R, NR2F2, NR4A1, NR4A2, NRGN, NRIP2, NRP1, NT5DC2, NTN4, NTRK2, NTRK3, NUDT4, NUPR1, OAZ2, OGN, OPTN, OSBPL1A, PABIR1, PACSIN2, PALLD, PARM1, PAWR, PCSK7, PDCL3, PDE1A, PDE3A, PDE5A, PDGFA, PDGFRB, PDLIM1, PDLIM2, PDLIM5, PDLIM7, PFN1, PGAM1, PGAM2, PGF, PGM5, PHLDA2, PHLDB2, PHPT1, PICALM, PIP5K1B, PKIG, PKM, PLAC9, PLCB4, PLEC, PLEKHA4, PLEKHO1, PLN, PLP2, PLPP3, PLS3, PMEPA1, PNMA1, POMP, PPDPF, PPP1CB, PPP1R12A, PPP1R12B, PPP1R12C, PPP1R14A, PPP1R15A, PPP2R5A, PRDX1, PRELP, PRKAG2, PRKAR1A, PRKG1, PRXL2A, PSIP1, PTEN, PTGDS, PTK2, PTMA, PTMS, PTN, PTP4A3, RAB13, RABAC1, RABGAP1, RALY, RAP1A, RASAL2, RASGRP2, RASL11A, RASL12, RBM24, RBPMS, RBPMS2, RCAN2, REEP3, RERG, RERGL, RGCC, RGS16, RGS5, RHOC, RHOQ, RNF115, ROCK1, ROCK2, RPS27L, RRAD, RRAS, RSU1, SBSPON, SDCBP, SELENBP1, SELENOK, SELENOM, SELENOW, SERF2, SERPING1, SERPINI1, SH3BGRL, SH3KBP1, SLC22A3, SLC25A4, SLC2A3, SLC38A2, SLC4A7, SLC6A8, SLC7A2, SLCO3A1, SLIT3, SLMAP, SMARCD3, SMIM10, SMIM12, SMOC2, SMTN, SNCG, SNRK, SNTA1, SNX18, SOCS3, SOD3, SORBS1, SORBS2, SORBS3, SORT1, SPECC1, SPEG, SRSF4, SSBP3, SSBP4, ST6GALNAC6, STING1, STOM, SUN1, SVIL, SYDE1, SYNE1, SYNE2, SYNM, SYNPO2, SYPL1, TACC1, TAGLN, TBC1D1, TBL1X, TBX2, TBX3, TCF15, TESC, TGFB1I1, TGFBR2, THBS1, TIMP3, TINAGL1, TJP1, TLE1, TLE5, TLN1, TMEM38B, TMEM50A, TMSB4X, TMT1A, TNFRSF12A, TNFSF12, TNS1, TNS2, TOB1, TPM1, TPM2, TPM4, TRIM47, TRIOBP, TUBA1C, TUBB6, TWSG1, TXN, UACA, UBA2, UGP2, UQCR11, USP2, UTRN, VASN, VASP, VCL, VEGFB, WDR1, WFDC1, WTIP, YAP1, YBX1, YPEL2, YWHAB, YWHAH, ZBTB38, ZFHX3, ZFP36, ZNF331, ZNF703, ZYX

Column: elife-51576-supp1.xlsx-Cluster_14-gene
Genes (231): ACTB, ACTR2, ACTR3, AIF1, AKAP13, ALOX5AP, ANXA1, AP1S2, AP2S1, APLP2, ARHGDIB, ARL4A, ARPC1B, ARPC2, ARPC3, ARPC5, ARRB2, ATP2B1, ATP5F1E, ATP6V0B, ATP6V1F, B2M, BAZ1A, BCL2A1, BLVRB, BNIP3L, BST2, C1QA, C1orf162, CASP4, CCL3, CCN1, CD14, CD163, CD302, CD37, CD44, CD52, CD53, CD55, CD68, CD74, CD83, CDC42, CDKN1A, CFL1, CFLAR, CFP, CHMP1B, CKLF, CLEC2B, CLIC1, CORO1A, COTL1, CPVL, CREM, CRIP1, CST3, CSTB, CTSB, CTSH, CTSS, CTSZ, CXCL16, CXCL2, CXCL3, CXCL8, CYBA, CYRIB, CYTIP, DAB2, DUSP2, DUSP6, EIF4A1, EIF4E, ELF1, EMP3, ENO1, ETS2, FCER1G, FCGR2A, FCGRT, FGL2, FTH1, FTL, FXYD5, G0S2, GLIPR1, GLRX, GMFG, GPR183, GPSM3, GPX1, GRB2, GRN, GSTO1, HCLS1, HCST, HLA-A, HLA-B, HLA-C, HLA-DMA, HLA-DMB, HLA-DPA1, HLA-DPB1, HLA-DQA1, HLA-DQB1, HLA-DRA, HLA-DRB1, HLA-DRB5, HLA-E, HLA-F, HMOX1, HSPA1A, HSPA1B, HSPH1, ID2, IER3, IL13RA1, IL1B, IL1R2, ITGB2, KDM6B, KLF10, KLF6, LACTB, LAPTM5, LCP1, LDHA, LITAF, LRRFIP1, LST1, LY6E, LYZ, MACROH2A1, MAFB, MAP1LC3B, MAP2K1, MAP2K3, MAP3K8, MCL1, MEF2C, MS4A6A, MT-CO1, MT-ND2, NAMPT, NFKB1, NFKBIA, NFKBIZ, NINJ1, NLRP3, NOP10, NPC2, NR4A2, NUP214, OAZ1, OSTF1, PABPC1, PDE4B, PET100, PFN1, PLAUR, PLBD1, PLEK, PLIN2, PLSCR1, PPIF, PPP1R15A, PSAP, PSMB9, PTPRC, PTPRE, PYCARD, RBPJ, REL, RGCC, RGS1, RGS10, RGS2, RHOG, RILPL2, RNASET2, RNF130, RNF145, ROCK1, RPL17, RPL31, RPL36A, RUNX1, S100A10, S100A11, SAMSN1, SAT1, SDCBP, SELENOK, SERF2, SERP1, SERPINB1, SGK1, SH3BGRL3, SLC25A37, SLC3A2, SMAP2, SOD2, SPI1, SRGN, SYAP1, TAOK3, TBXAS1, TGFB1, TIMP1, TKT, TMSB10, TMSB4X, TNFAIP3, TNFRSF1B, TPM3, TRAPPC1, TSPO, TXN, TYMP, TYROBP, U2AF1, UPP1, VAMP8, VASP, VMP1, VSIG4, VSIR, YBX1, ZFAND2A

Column: elife-51576-supp1.xlsx-Cluster_15-gene
Genes (836): ACADVL, ACAT2, ACOT7, ACTA2, ACTB, ACTC1, ACTG1, ACTN4, ACTR2, ACYP1, ADAM15, ADISSP, ADK, ADRM1, AKR7A2, AKT1, ALYREF, ANAPC11, ANK1, ANLN, ANP32B, ANP32E, ANXA2, ANXA6, AP1S2, AP2S1, ARHGAP11A, ARHGAP21, ARHGDIA, ARL3, ARL6IP1, ARL6IP6, ARPC1A, ARPC1B, ARPC2, ARPC3, ARPC5L, ASF1B, ASPM, ASRGL1, ATAD2, ATAD5, ATF5, ATP1B1, ATP1B3, ATP2B1, ATP5MC1, ATP5MC3, ATP5MF, ATP6V0B, AURKA, AURKAIP1, AURKB, AXL, BANF1, BARD1, BAX, BCKDK, BCL2L12, BCL7C, BIRC5, BOLA3, BRCA1, BRCA2, BSG, BTG3, BUB1, BUB1B, BUB3, BZW1, C11orf24, C1QBP, C1QL1, C1QTNF2, C1QTNF3, C21orf58, CACYBP, CALM1, CALM2, CALM3, CALR, CALU, CAMK2N1, CAPN2, CARHSP1, CAV1, CAVIN1, CAVIN3, CBR3, CBX1, CBX3, CBX5, CCDC124, CCDC167, CCDC18, CCDC34, CCDC85B, CCDC88A, CCDC90B, CCM2, CCNA2, CCNB1, CCNB2, CCNC, CCND1, CCND2, CCND3, CCNE2, CCT2, CCT5, CCT6A, CCT7, CCT8, CD151, CD320, CD44, CD82, CDC123, CDC20, CDC45, CDC6, CDCA3, CDCA4, CDCA5, CDCA7, CDCA7L, CDCA8, CDH15, CDK1, CDK2, CDK4, CDK5RAP2, CDK6, CDKN2C, CDKN2D, CDKN3, CDT1, CENPA, CENPE, CENPF, CENPH, CENPK, CENPM, CENPN, CENPU, CENPW, CEP152, CEP55, CEP57, CFH, CFHR1, CFL1, CHAF1A, CHCHD3, CHEK1, CHRNB1, CIAPIN1, CIP2A, CKAP2, CKAP2L, CKAP4, CKB, CKLF, CKS1B, CKS2, CLDN5, CLEC11A, CLIC1, CLPP, CLSPN, CMC2, CNIH4, COA4, COL1A2, COL3A1, COL4A2, COL6A1, COL6A2, COLGALT1, COMMD4, COPE, COPRS, COPS3, COQ2, COX20, COX5A, COX7A2, COX8A, COXFA4, CPSF3, CRELD2, CSE1L, CSRP1, CTNNAL1, CTPS1, CUEDC2, CXXC5, CYB5A, CYC1, DAG1, DAZAP1, DBF4, DBI, DBN1, DCPS, DCTN3, DCTPP1, DDX11, DDX39A, DECR1, DEK, DEPDC1, DERA, DES, DHFR, DIAPH3, DIO2, DKC1, DLGAP5, DNAJB11, DNAJC9, DNMT1, DNPH1, DRAP1, DSN1, DTL, DTYMK, DUT, DYNC2I2, DYNLT1, E2F1, EBP, ECHS1, ECI1, ECM1, ECRG4, ECT2, EEF1B2, EI24, EIF4E2, EIF4EBP1, EIF5A, EIF6, ELAVL1, ELOVL1, EMC9, EMID1, EMILIN1, EMP3, ENDOG, ENO1, ENO3, ERH, ESCO2, EVL, EXOSC8, EXOSC9, EZH2, FABP5, FAM110B, FAM111A, FAM111B, FANCI, FARP1, FARSA, FBLN1, FBXO5, FDPS, FEN1, FGFR1, FIBP, FITM1, FKBP1A, FKBP3, FN3KRP, FNDC5, FOXM1, FSCN1, FXYD6, GAPDH, GAS2L3, GCSH, GDI2, GGCT, GGH, GINS2, GINS4, GLO1, GLRX5, GLTP, GMNN, GMPS, GNAI2, GNB1, GNB2, GNG5, GPC1, GPM6B, GPSM2, GSTO1, GSTP1, GTF3A, GTF3C6, GTSE1, GUK1, H1-10, H1-2, H1-4, H1-5, H2AC11, H2AC20, H2AX, H2AZ1, H2AZ2, H3-3A, H3C2, H4C3, HACD3, HADH, HAT1, HAUS1, HDAC2, HDGF, HELLS, HES6, HINT1, HINT2, HJURP, HMG20B, HMGB1, HMGB2, HMGB3, HMGN1, HMGN2, HMGN3, HMGXB4, HMMR, HNRNPA1, HNRNPA2B1, HNRNPA3, HNRNPAB, HNRNPD, HNRNPF, HNRNPR, HOMER3, HP1BP3, HRAS, HSBP1, HSD17B10, HSP90B1, HSPA13, HSPA8, HSPD1, HSPG2, HTATSF1, IDH2, IFRD2, IFT25, IGFBP2, IKBIP, IL32, ILF2, ILF3, IPO9, IRAK1, ITGA7, ITGB1, ITGB3BP, JOSD2, JPT1, KAZALD1, KHDRBS1, KIF11, KIF15, KIF18A, KIF20B, KIF22, KIF23, KIF2C, KIF4A, KIF5B, KIFC1, KLF6, KLHL42, KNL1, KNSTRN, KPNA2, KPNB1, LAGE3, LAP3, LASP1, LDHA, LDHB, LGALS1, LIG1, LMAN2, LMF2, LMNA, LMNB1, LMNB2, LMO7, LOXL1, LRR1, LRRC17, LRRC45, LRRC59, LSM2, LSM3, LSM4, LSM5, LSM8, LY6E, MACROH2A1, MACROH2A2, MAD2L1, MAD2L2, MAGOHB, MANF, MAP2K1, MAP3K7CL, MAP4K4, MARCKS, MARCKSL1, MAZ, MBD3, MCM10, MCM2, MCM3, MCM4, MCM5, MCM6, MCM7, MCRIP1, MCUR1, MDH1, MDH2, MDK, MELK, MEST, METRN, MEX3D, MGAT4B, MGLL, MGME1, MICOS10, MIF, MIS18A, MIS18BP1, MKI67, MLEC, MLYCD, MND1, MNS1, MORC4, MPDU1, MRPL12, MRPL17, MRPL51, MRPL52, MRPL57, MRPS11, MRPS16, MRPS6, MSH2, MTCH2, MTHFD1, MXD3, MYBL1, MYBL2, MYDGF, MYH10, MYH9, MYL12A, MYL6, MYL6B, MYOD1, MZT1, MZT2A, MZT2B, NAA10, NAA38, NAP1L1, NAP1L4, NASP, NCAPG, NCAPG2, NCAPH2, NCS1, NDC80, NDUFA6, NDUFAB1, NDUFAF8, NDUFB11, NDUFS6, NEK2, NES, NEU4, NEURL1B, NFIC, NHP2, NME1, NOP56, NPM1, NRGN, NRM, NSD2, NT5DC2, NTAN1, NUCB2, NUCKS1, NUDCD2, NUDT1, NUDT15, NUDT8, NUF2, NUP37, NUSAP1, NUTF2, ODC1, OLFML3, ORC6, OSTC, P4HB, PA2G4, PAFAH1B3, PAICS, PAQR4, PARK7, PARP1, PARPBP, PAXX, PBK, PCLAF, PCNA, PDAP1, PDCD5, PDIA3, PDIA4, PDIA6, PDLIM3, PFKL, PFN1, PGAM1, PGK1, PGP, PHB1, PHC2, PHF19, PHGDH, PHPT1, PIGX, PIMREG, PIN1, PKIA, PKM, PKMYT1, PLAU, PLEKHA4, PLIN3, PLK1, PLOD1, PLP2, POC1A, POGLUT3, POLD2, POLD3, POLR2E, POLR2L, POMP, PPA1, PPDPF, PPHLN1, PPIA, PPIB, PPIF, PPM1G, PPP1CA, PPP1CC, PPP1R14B, PPP2R5C, PPP4C, PRADC1, PRC1, PRDX2, PRDX4, PRELID1, PRIM1, PRIM2, PRKACA, PRKDC, PRMT1, PRPSAP1, PSIP1, PSMA2, PSMA3, PSMA4, PSMA5, PSMA7, PSMB2, PSMB3, PSMB5, PSMB7, PSMB8, PSMB9, PSMC3, PSMC3IP, PSMD1, PSMD14, PSMD2, PSMD7, PSMD8, PSME1, PSME2, PSRC1, PTGES3, PTMA, PTMS, PTP4A2, PTTG1, PTTG1IP, PXMP2, PYCR1, RAB13, RABL6, RACGAP1, RAD21, RAD51, RAD51AP1, RALY, RAN, RANBP1, RASSF1, RB1, RBBP4, RBBP7, RBBP8, RBM17, RBP1, RCC1, RCN2, RDX, REEP4, RFC2, RFC3, RFC4, RFC5, RHEB, RHOA, RNASEH2A, RNASEH2B, RNASEH2C, RPA3, RPL22L1, RPL26L1, RPL39L, RPN2, RPS17, RPSA, RRAD, RRM1, RRM2, RUSC1, RUVBL2, S100A10, S100A11, S100A16, SAC3D1, SAE1, SAMD1, SAP30, SAPCD2, SDC4, SDF2L1, SEC11A, SEC61G, SEMA6B, SEPHS1, SERBP1, SERF2, SERPINF1, SERPINH1, SET, SGO1, SGO2, SH3BGRL3, SHCBP1, SHD, SHMT2, SIRT2, SIVA1, SKA2, SLBP, SLC25A11, SLC25A39, SLC25A5, SLC2A4RG, SLF2, SLIRP, SMARCA4, SMC1A, SMC2, SMC3, SMC4, SMS, SNRPA1, SNRPB, SNRPD1, SNRPD3, SNRPE, SNRPF, SNRPG, SOX8, SPAG5, SPARC, SPC24, SPC25, SPCS3, SPDL1, SRM, SRP9, SRSF10, SRSF2, SRSF4, SRSF9, SSNA1, SSRP1, SSX2IP, STIP1, STMN1, STMP1, STXBP6, SUB1, SUMO2, SUMO3, SUPT16H, SURF4, SUZ12, SYNCRIP, SYNE2, TACC3, TAGLN2, TALDO1, TCEAL9, TCF19, TEX30, TFDP1, THOP1, THY1, TIMM10, TIMP1, TK1, TMED9, TMEM106C, TMEM109, TMEM123, TMEM132A, TMEM160, TMEM18, TMEM97, TMPO, TMSB10, TMSB15A, TMSB4X, TMT1B, TNFRSF12A, TNNT1, TOMM40, TOP2A, TOPBP1, TP53I3, TPGS2, TPI1, TPM2, TPM3, TPM4, TPX2, TRAPPC1, TRIM16, TRIM28, TRIM47, TRIOBP, TROAP, TSPAN3, TUBA1A, TUBA1B, TUBA1C, TUBA4A, TUBB, TUBB2A, TUBB4B, TUBB6, TUBG1, TXN, TXNDC17, TXNL4A, TYMS, UBA2, UBALD2, UBE2C, UBE2I, UBE2M, UBE2S, UBE2T, UCP2, UFD1, UHRF1, UNG, UQCC2, UQCR10, UQCRC1, UQCRQ, USP1, USP5, UTP20, VBP1, VCP, VDAC1, VIM, VKORC1, VKORC1L1, VPS29, VRK1, VWA1, WDR1, WDR76, XPO1, XRCC5, XRCC6, YBX1, YPEL1, YWHAE, YWHAH, YWHAQ, ZNF367, ZNRF1, ZWINT

Column: elife-51576-supp1.xlsx-Cluster_16-gene
Genes (816): A2M, AAK1, ABCA8, ABHD2, ACSBG1, ADAM23, ADAMTS1, ADD1, ADD3, ADGRL3, ADH5, ADI1, AFAP1L2, AGAP1, AGGF1, AGRN, AHI1, AHR, AKAP12, AKAP13, AKT1, AKT3, ALCAM, AMFR, ANGPTL2, ANGPTL7, ANK2, ANK3, ANP32B, ANTKMT, ANTXR2, AP1S2, APLP2, APOD, APP, ARF1, ARFIP1, ARGLU1, ARHGAP10, ARHGAP12, ARHGAP42, ARHGEF12, ARHGEF16, ARHGEF26, ARHGEF40, ARID1A, ARID4A, ARID4B, ARID5B, ARL2BP, ARL4A, ARMCX1, ARMCX2, ARMCX3, ARMCX6, ARPC1A, ARPC1B, ARPC5, ARPP19, ARRDC3, ART3, ASAP2, ASPA, ATF7IP, ATP10B, ATP1A2, ATP5F1C, ATP6AP1, ATP6AP2, ATP6V0E1, ATP6V1G1, ATXN7L3B, AZGP1, B2M, BACH1, BCHE, BCL2, BICD1, BLOC1S6, BMP8B, BORCS7, BPNT2, BRK1, BROX, BSG, BTG1, BTG3, C11orf58, C14orf119, C1QTNF1, C1QTNF4, C1orf21, C3orf70, C5orf24, CADM1, CADM4, CALD1, CALM1, CALM2, CALM3, CALU, CANX, CAP1, CAPRIN1, CAPS, CAVIN3, CBX3, CBX5, CCDC80, CCDC91, CCND1, CCND3, CCPG1, CCSER2, CD46, CD59, CD81, CD9, CDC40, CDC42EP1, CDC42EP3, CDC42EP5, CDH19, CDH6, CDIPT, CDKN1B, CELF2, CEP170, CEP350, CEP85L, CERS2, CFAP410, CFAP97, CFDP1, CFH, CFL1, CHADL, CHD6, CHD9, CHL1, CHML, CHMP5, CIT, CKB, CKLF, CLDN10, CLDND1, CLEC14A, CLIC4, CLSTN1, CMTM3, CMTM5, CMTM6, CMYA5, CNP, CNPY2, CNTN1, COL12A1, COL16A1, COL1A2, COL20A1, COL27A1, COL4A1, COL4A2, COL6A1, COL9A3, COMMD4, COTL1, CPM, CPNE2, CPNE3, CRCP, CREB3L2, CRISPLD1, CRYAB, CSNK1E, CSPG4, CSRP1, CST3, CTDSP2, CTNNA1, CTNNBIP1, CTSC, CTSD, CTSF, CUEDC1, CUEDC2, CYBA, DAD1, DAP, DBI, DDX17, DDX24, DDX46, DDX6, DEGS1, DHRS7, DHX36, DIP2C, DKK3, DLC1, DLG1, DLGAP4, DMD, DNAJB2, DNAJC1, DNAJC3, DNASE2, DOCK1, DPP7, DST, DUSP4, DUSP6, DYNC1H1, DYNC1LI2, DYNLRB1, DYNLT3, ECRG4, EDNRB, EFNB2, EFS, EHBP1, EI24, EID1, EMC10, EMC7, EMP3, ENDOD1, EPB41L2, EPC1, EPN2, ERBB3, ERF, ERGIC2, ETV1, EVI5, EXTL1, FABP5, FAM120AOS, FAM177A1, FAM181B, FAM3C, FBLN1, FBXW7, FER, FEZ1, FIBIN, FMNL2, FNBP4, FNDC3A, FNIP2, FNTA, FOXD3, FRMD6, FSTL1, FTH1, FXYD1, FXYD3, FYN, GAB1, GABARAPL2, GADD45A, GAS2L3, GAS7, GATAD1, GCC2, GCSH, GLG1, GLIS3, GLOD4, GNAI2, GNB1, GNG2, GNG5, GOLGA8A, GPATCH8, GPC1, GPC4, GPC6, GPM6B, GPNMB, GPR155, GPR37L1, GRAMD1A, GRAMD2B, GRB14, GRID2, GRINA, GSN, GTF2I, GULP1, GUSB, H3-3A, H3-3B, HAS2, HAX1, HEXA, HEXB, HIPK2, HLA-A, HMG20B, HMGB1, HMGN3, HNRNPA2B1, HNRNPA3, HOOK3, HOXC9, HSBP1, HSD17B12, HSP90B1, HSPA12A, HSPA5, HTATIP2, HTRA1, IER3IP1, IFI35, IFI6, IFIT3, IFNGR2, IGFBP7, IK, IL1RAP, IL6ST, ILF3, ILK, ILKAP, IMP3, ING3, INTS10, INTS6, IQGAP2, ITFG1, ITGA1, ITGA6, ITGAV, ITGB1, ITGB4, ITGB8, ITIH5, ITM2A, ITM2B, ITM2C, ITPK1, ITPRIPL2, JAK1, JMJD1C, JOSD2, KANK4, KCNK1, KCNMB4, KDM2A, KHDRBS3, KIAA0232, KIAA1217, KIF20B, KIZ, KLF6, KLF9, KMT2B, KMT5B, KRCC1, KRT10, L1CAM, LAMA4, LAMC1, LAMP1, LAMP5, LDHB, LEPROT, LEPROTL1, LGALS3, LGI4, LGR4, LIMA1, LIMD1, LIMS1, LITAF, LMO4, LMTK1, LPAR1, LPCAT2, LPL, LRP10, LRPAP1, LRRC58, LRRC7, LSAMP, LTBR, LUC7L3, MACF1, MAGED2, MAGT1, MAN1A2, MAP2, MAP3K11, MAP3K4, MAP4, MAP4K4, MAP4K5, MAP6, MAPRE2, MARCKS, MARCKSL1, MARK3, MARVELD1, MATN2, MBNL2, MBP, MBTPS1, MCAM, MED28, MED29, MEF2C, MEGF9, MESD, METRN, METTL9, MFGE8, MIA, MIA3, MICALL2, MICU1, MIMS2, MINDY2, MKLN1, MMP17, MORF4L1, MOSMO, MOXD1, MPHOSPH8, MRPL19, MRPL40, MRPS6, MSL1, MSN, MT3, MTCH2, MX1, MXD4, MYO10, MYOT, NAE1, NASP, NAT14, NCAM1, NDFIP1, NDRG1, NDRG2, NDUFB4, NDUFB8, NDUFC2, NEDD4L, NEGR1, NID2, NINJ1, NKAIN3, NKAIN4, NME3, NPTN, NR2F2, NR4A2, NREP, NRN1, NRXN1, NTM, NTRK2, NUCB1, NUCB2, NUCKS1, NUCLEOLIN, NUDT3, OGFRL1, OPN3, ORMDL1, OSBPL1A, OSBPL9, OSTF1, P3H2, P4HB, PAK2, PAPOLA, PAXBP1, PBRM1, PCBP4, PCDH9, PCMT1, PCMTD2, PDAP1, PDE8A, PDGFA, PDIA3, PDIA4, PDIA6, PDZD2, PEBP1, PEPD, PFDN1, PFKL, PGM2L1, PGP, PGRMC1, PHC2, PHF14, PHLDB1, PID1, PIGK, PIK3C2A, PIK3IP1, PJA2, PKN2, PLAAT3, PLAC9, PLCG2, PLEKHA1, PLEKHA4, PLEKHB1, PLEKHO1, PLLP, PLOD3, PLP1, PLPP1, PLS3, PLSCR4, PLTP, PMEPA1, PMP2, PMP22, PNISR, PNKD, POLR2F, POLR2J3, POSTN, POU3F1, PPDPF, PPFIA1, PPFIBP1, PPIB, PPIL4, PPP1R11, PPP1R12A, PPP1R16A, PPP1R18, PPP1R35, PPP1R9A, PPP2R2A, PPP3CA, PPP4R2, PPT1, PRIMA1, PRKAR1A, PRKCA, PRMT2, PRNP, PROS1, PRP4K, PRPSAP1, PRSS23, PSAP, PSIP1, PSMD8, PSRC1, PTEN, PTK2, PTN, PTPN11, PTPRA, PTPRJ, PTPRZ1, PTTG1IP, PUF60, PURA, QKI, QTRT1, R3HDM1, RAB11B, RAB6A, RAB7A, RABAC1, RAC1, RAD21, RALA, RAP1A, RAP1B, RAP1GDS1, RARRES2, RASGEF1C, RASSF8, RBM25, RBM43, RBM5, RCAN1, RCN2, RDH11, RDX, REEP3, RERE, RETREG1, RFTN2, RGCC, RGS11, RGS2, RGS3, RHBDF1, RHEB, RHOC, RIT1, RNF10, RNF130, RNPS1, ROCK1, RPAP2, RPN2, RSBN1L, RSF1, RXYLT1, RYK, S100A10, S100A16, S100B, SAMHD1, SAP30, SAP30BP, SARAF, SAT2, SCAMP2, SCARB2, SCCPDH, SCD, SCD5, SCN7A, SCN9A, SCRG1, SDC3, SDF4, SEC11C, SECISBP2L, SELENOM, SELENOW, SEMA3B, SEMA3C, SEMA3E, SEMA5A, SERINC1, SERINC3, SERPINE2, SESTD1, SET, SF1, SF3B6, SFRP5, SFSWAP, SGCE, SGSM3, SH3BP5, SH3D19, SH3KBP1, SH3PXD2A, SHISA4, SIGIRR, SIPA1L2, SKP1, SLC22A17, SLC25A13, SLC25A33, SLC35F1, SLC39A1, SLC44A1, SLC44A2, SLC75A1, SMARCD1, SMC3, SMIM5, SNCA, SNX2, SNX7, SOD1, SOD3, SORBS1, SORBS2, SORL1, SOX10, SOX2, SOX4, SOX6, SPAG9, SPATA6, SPCS1, SPCS2, SPHK1, SPIRE1, SPP1, SPRED1, SPTAN1, SPTBN1, SPTSSA, SRI, SRM, SRP14, SRSF10, SSR4, ST3GAL4, ST3GAL6, ST6GALNAC2, STARD13, STAT3, STK17A, STK4, STMN1, STMP1, STX10, SUMF2, SVIP, SYNE2, SYNGR1, SYPL1, SYT11, TAF3, TALDO1, TAMALIN, TAOK3, TAPBP, TARS3, TAX1BP1, TBCA, TCEAL3, TCEAL4, TCF25, TENT5A, TERF2IP, TGOLN2, THSD7A, TIMP1, TIMP2, TIMP4, TJP1, TLE1, TLE5, TM9SF2, TM9SF3, TMBIM4, TMBIM6, TMED10, TMED7, TMED9, TMEM100, TMEM109, TMEM258, TMEM259, TMEM47, TMEM59, TMEM9B, TMOD2, TMSB4X, TMT1A, TMTC4, TMX1, TNC, TNFAIP6, TNFRSF21, TNRC6B, TNS3, TPM4, TRIM2, TSC22D4, TSG101, TSPAN15, TSPAN3, TSPYL2, TTYH1, TUBA1A, TUBA1B, TWSG1, TXNL4A, UBALD2, UBE2D2, UBE2E3, UBE2M, UBXN2A, UBXN4, UGP2, UQCC2, USP11, USP22, USP34, USP47, UXS1, VAT1, VCAN, VCL, VGLL4, VIM, VMP1, VRK1, VWA1, WAC, WASHC4, WDR64, WFDC1, WLS, WSB1, XPA, XRRA1, XYLT1, YTHDF2, YWHAB, ZBTB38, ZCCHC24, ZEB2, ZFAND6, ZFYVE16, ZMYM2, ZNF24, ZNF326, ZNF428, ZNF706, ZSWIM7

Column: elife-51576-supp4.xlsx-Supplemental_Table_S26_CAV1-gene
Caption: genes were subjected to Gene Ontology (GO) analysis and Pathway analysis (Figure 4c,d and **Supplementary file 4**)  Genes differentially expressed in the CAV1 high expressing satellite cells
Genes (65): ANXA1, ANXA2, CAPN2, CAV1, CAVIN1, CCL2, CCN2, CD151, CD44, CD82, CD9, CHRDL2, COL18A1, COL1A1, COL1A2, COL3A1, COL6A1, COL6A2, CSRP2, CXCL14, DKK3, DNAJA1, EMP3, FABP5, FOSB, GLIPR2, GPX4, GSN, IGFBP2, IGFBP5, IGFBP6, JUND, KLF2, KLF4, KLF6, LGALS1, LGALS3, LRRC17, MAFF, MGP, NPPC, PFN1, PKM, PSME2, PTGDS, S100A10, S100A11, S100A13, S100A16, S100A3, S100A4, S100A6, SH3BGRL3, STAC3, TAGLN, THY1, TIMP1, TMSB10, TMSB4X, TPPP3, TRDN, TUBA1C, TYMP, VCAM1, VIM
